Source: Rummagene, which extracts columns of genes from supplementary tables. Genes are given as human symbols even where the study used another organism, and not in the table's order.

Genes (26): PI3 BTLA BANK1 SLAMF7 CCL25 CD2 LAG3 CXCL12 ZAP70 CXCL10 CXCL11 CD8A GZMB CXCL13 CD6 CXCR6 BTN3A3 CD274 TIGIT CX3CR1 ISG20 CLEC5A BATF2 NFKBIA CD9 CXCL9
Column: cancers-17-02827.nxml-Table_1-Gene

Paper: PMC12427365
